Paper: PMC10186610 (part 2 of 2)
Source: Rummagene, which extracts columns of genes from supplementary tables. Genes are given as human symbols even where the study used another organism, and not in the table's order.

Column: ACEL-22-e13810-s006.xlsx-Sheet1-Unnamed_14
Caption: 3217 significantly hyper‐ and hypo‐methylated regions mapped correspondingly to 1606 and 1817 genes (Table **S12**)  Table S12  Click here for additional data file
Genes (1709): RDH8, MCCC1, CNGA2, RAG1, RADIL, DAB1, PCDHB16, NPFF, INSC, BEND2, NUDT3, TRIM27, ARVCF, CHST2, WDR90, ADORA3, SH3BP4, ABTB2, MYLIP, CCDC172, ATP8A2, SLC5A1, CRABP2, RFX8, SGPL1, ARHGAP18, LIMS1, ZBTB17, ARHGDIB, SNX29, PTPRE, MLLT1, NEK7, PIP5K1C, IFIT1B, RFTN2, SH3TC2, SH3PXD2A, MEGF11, SERINC5, CLVS1, PEAK1, SMPD3, MOB3A, RIC8B, NUP43, HTR6, TENT5A, SMPX, SH3GL1, PCGF3, TSPAN5, VPS37C, TRIP6, UBE4A, CHST15, CCDC92, UBR4, TNFRSF17, TAB2, PFKP, LIMD2, KIF3B, CEP72, HRK, RIN3, CARS2, RIMBP2, ISG20, CRADD, GARIN3, CAPN6, EVPLL, ANKH, RGMB, DNAH10, ANXA1, SLCO5A1, DRG1, LRRK1, AVIL, EFNB2, DAPK2, CAPN14, FAM174A, HLX, TRIM46, NDUFS4, PLEKHA6, NR1H4, ANO2, ALG1L2, DIP2B, ZNF740, LRP5, MUC16, PHGR1, SDCBP2, AOPEP, TOMM70, ESR1, FYN, RAB41, CFAP119, C1orf105, CCIN, ADRA2A, GAL3ST4, C3AR1, ZNF598, ATP11B, B4GALT5, PDE7A, DCLK3, CFAP418, RHBDL3, CLEC1A, SORT1, LMX1A, PIGV, PRDM8, SMAD3, ACTL6B, FAM161B, RAB40B, CLEC11A, RNF150, STOX2, ZNF75D, DCUN1D1, ZNF831, TRIM8, NFE2L1, DYRK4, COMMD3, CEBPE, EXT1, ZNF35, LIMD1, DLEU7, CAVIN1, MSRB1, FMN1, PADI2, SPPL3, ACAP1, APOL6, HPS4, ST3GAL5, ATF3, IKZF4, FAXDC2, BIRC2, STK35, FOXK1, CEACAM8, NMT1, RAB27A, UBE2Z, CD72, PTPN7, NEURL1B, NEK4, FMNL2, CD6, AHDC1, PIEZO1, ANTXR1, GRID2IP, BICC1, CYGB, NUP93, ROS1, IFNGR2, TMEM266, DCPS, TBC1D10C, MCM2, CRIM1, DUSP2, FOSL2, XPO4, ASCC1, SLC45A4, CPLX1, LIN7A, LRRC25, CUEDC2, ZC3H12A, SEMA3E, ADAP1, CRTAM, NHEJ1, MEGF8, SEC24D, DPYSL2, IL31RA, UBASH3B, CLRN2, NCKAP1L, PDHA1, SLC16A14, HSD17B2, P2RX1, AQR, SLC35B4, PLCH1, ETV6, SGK1, ITPRID1, RMDN1, TMX1, TTLL4, CDH23, MICAL2, CNKSR3, TAPBPL, NKG7, CCNH, ZBTB9, FHOD1, STT3B, AIP, MTHFD1L, AZU1, SLC11A1, LCK, PKNOX2, FUT4, TEX101, CHSY1, SLC25A42, CECR2, NYNRIN, ARRDC1, HTR3B, MTM1, SLC6A4, CIT, CARMIL3, MED1, CHCHD5, CCDC6, NAP1L4, NDUFS5, ISCA1, JAKMIP1, TMEM109, ERC2, GALNT2, CCL26, RARA, COL23A1, RUNX3, C19orf38, GOT2, KLF13, METTL22, PPM1E, B3GALT4, KCNQ3, PLXNA2, LY6G5C, LEP, AVPI1, BCAR3, BMP15, TC2N, ZBTB2, PAPSS1, NPLOC4, PANX1, TBL1XR1, GCNT2, C22orf15, BRDT, PTPRN, HMHB1, XYLT1, S100A2, TNFRSF13B, KCNJ12, NKTR, TRAF2, ZNF217, PDE7B, KRT23, RP1L1, S100A8, RTF2, MEGF6, SULT1E1, ETS1, ADGRD1, OR52L1, ESD, NFIL3, RBM20, PPARGC1B, PRAG1, EFHD2, OR1E1, UBTD1, DEFB127, USH1G, EOGT, EEA1, ASIC2, NIBAN1, LCN6, TRPS1, R3HCC1, AGTR2, FTO, PBX2, STK10, XKR4, GLP2R, CCL11, IER3, CDKAL1, USP29, LHFPL2, CFAP46, PPP1R15A, WWOX, ESYT2, GKN1, SRMS, KCNK5, GPD2, ZCCHC2, WDFY4, ZBTB47, PARP10, TRA2B, CCNY, ADPRH, NGF, ZNF846, KCNH4, PKN3, GXYLT2, GPRC5B, ZC3H3, USP36, POLE, S100A9, CACHD1, SLC25A12, NAA25, KLK9, C2CD3, NXNL1, FOXK2, MEOX2, ZDHHC2, CYP4F3, DCBLD1, CACNA2D4, CCR8, LAG3, UBAP2L, OR4X2, NRXN3, TSPAN1, CORO2B, RPL23, KSR1, SYNGAP1, ARHGAP27, ARMC9, MPI, ADCY9, KIF1B, C11orf42, TTC19, ADH1B, ZC4H2, PLXDC1, SFXN2, ZNF335, ZFP36, OR4N5, FRYL, KLHL29, HLA-B, PHLDB3, RAI1, HSPA1L, ADGRA1, HOXB2, LAPTM5, PLEKHG3, CRLF3, SCNN1G, STK38L, NUP210, GAL, CPNE6, DRC10, DRC7, LUZP4, CCDC9B, NISCH, MGAT5, KNCN, NEK8, LAMA1, AAK1, ANKS1A, CLCN4, WWC2, TBX4, PLCB2, SLC4A11, ARRDC2, MCCC2, SGIP1, ZNF124, GNAI1, RLIG1, ADCY3, OCSTAMP, BAIAP2L1, MYOM2, FBXL18, NAPG, ST8SIA2, SSX7, ANKRD34A, RHCG, GTSF1, FASLG, HOXB4, SMG1, SPATS1, EVL, CASR, SSR3, PPP4R3A, CHD9, NOP10, TMC8, HECW2, SFT2D3, PIK3R1, CIAPIN1, MACF1, KIF21B, TRIB1, BTNL2, OR4X1, IRF8, ZP1, AGXT, KRT17, WDFY2, PCDHB15, OR56A5, CRTAP, CD302, COTL1, ZBTB38, FSD1, SSUH2, EPHB1, MICALL2, CRYL1, MRTFA, SLC26A1, EVPL, DNAJB13, GTF2E2, MRPL16, DENND3, OR5B12, WDR45B, RNF144A, CPAMD8, HDDC2, DPP4, NOTCH4, CAPN12, ERICH1, LIPC, RBM47, FGR, ANKRD27, JCAD, STARD13, TXNDC11, FAM219B, RAPGEF1, CACNA1B, ZMIZ1, SDK1, PACC1, IGF2R, KCTD13, ZNF496, TOLLIP, SSBP2, SEMA4B, IMPDH2, LAMP3, PDLIM2, TAS2R40, ZNF609, OR10A3, TIPE3, FCSK, ARAP3, AP3S1, COG3, GGT1, TMEM220, TMEM151B, ITGA2B, RNASE13, TMEM94, PTCRA, RNF145, MBOAT2, CXCR5, VWA5B1, INPP5A, GIMAP4, SLC20A1, EVA1B, ADAMTS2, AGFG2, PLEKHM3, GFOD1, GNG12, GMPR, SLC8A2, PXK, SIGLEC9, PCCB, CFAP73, FBXL7, MSH6, LTC4S, LILRB1, MROH6, KIAA0513, TRIP4, UPB1, TNFRSF1B, NTN1, ST14, CTSS, XCL2, ADORA2A, STARD6, HHLA2, GPX3, EHD4, FRMD4B, DOCK10, MCOLN2, CRACDL, DGKZ, GOLT1A, SBF2, TNMD, DLGAP2, CRAMP1, FAM107B, LMTK1, SAMD12, HS3ST3B1, KIF13B, HORMAD2, WDR82, CD160, DBF4B, SHF, IL7R, MLST8, IL2RB, TPRG1, SLC35A5, TMEM165, ANAPC10, NOTCH1, NOL4L, SUSD4, USP49, RGS6, DLG5, CDH22, IL19, CLIC1, DEFA4, YWHAG, CD81, GET1, CLOCK, B3GNT7, ITGAE, ST3GAL6, CD300LB, LPIN1, MICU1, PGLYRP2, LGALS8, EPHB6, SPMIP4, C5AR1, IFT140, ARHGAP24, MLIP, IFITM1, ARHGEF19, FOXJ2, OLFM3, FAM117A, NPC1, BAZ2B, ATL3, ITGB2, CFAP20, HELZ, SBF1, DUSP7, PRKCA, USP10, ALKBH3, OTUD7A, ZBTB7C, ZNF423, AQP10, FSTL1, RCAN2, STK24, LIMK2, BFSP1, GALNT3, HCFC1, ZAP70, MALSU1, UQCRFS1, CHRNB4, INTS6L, HHLA1, FGF11, TMEM123, DRAM1, ARAP1, PPP4R3C, HIVEP2, XAGE5, NWD1, TNFAIP8, TGFBI, ABCB6, TMTC1, CUBN, RXRA, S100A12, DIP2C, ITPR2, RGL1, NFE2L3, MAML2, KLRD1, PFKFB3, ZSCAN25, SIPA1L1, SOX18, PCDHB2, CRYBB1, UBAC1, HPGDS, FCER1G, SMCP, SLC10A1, MXD4, GRAP2, ADGRG3, DEFB129, FILIP1, HPS3, NLRC4, SMAP2, ATOH8, CHD7, RASA3, FRMD4A, CCDC12, CHMP7, DAGLA, RSBN1, WNT10B, LRRC47, RSPH9, KIF21A, FFAR2, RAB8B, EPOR, PPCDC, ARK2C, GALNT18, HAVCR2, TUSC2, TACC3, HTT, ZBTB7B, SERPINB10, SAMD3, CPD, NOD2, ZC3H12D, SLC2A1, MRPS7, MAB21L3, LRP1, ARG1, WDFY1, JMJD6, SPOCK2, HLA-DMB, RETREG1, MDH2, FAH, AREG, GALNS, HHEX, MAP2K6, KCTD19, ZHX2, BAHCC1, ADAM30, ARSI, TGFBR3, PIK3R6, SLC9A9, MTG2, SYNJ2, ROCK2, OXT, CERK, VOPP1, ROPN1L, GP9, TASP1, PIP4K2A, MYEOV, ADRA1B, EFNB1, SH3RF3, STON1-GTF2A1L, TRIO, HEXD, LRRC41, AFF1, MGP, MCM3, SFXN5, EXD3, SUCLG2, LARS2, RBM46, BICRA, EPC1, EMILIN2, PIM3, MYO15B, HMOX1, ITPK1, IQGAP2, BORCS6, GRK5, RASGEF1A, OLFM4, UBALD2, STK39, KLHL25, COL28A1, TTC21B, JARID2, POU2AF1, CD2AP, RPS11, DSCAML1, DRGX, NFIX, IL36G, TBC1D4, DENND1A, NOP53, EHF, COL16A1, ZBTB24, CDH1, LYRM9, NDUFS8, CPLANE1, ITPKB, TNFSF10, PDCD11, PPFIBP2, DPM2, ZG16B, RTKN, CMIP, BPIFB4, GNAI2, PBX1, OCA2, MPG, TAOK3, CNR2, ADCY7, GIMAP7, PYM1, AXIN2, ARID3A, ZFYVE28, PCDHB4, SLFN13, GPR139, LIME1, TMEM120B, REEP4, RUNX1, TOR3A, ST8SIA6, CARD11, ADARB2, CKM, WASL, MICALL1, MPZL3, LPCAT1, IER5, RIBC2, EBPL, SH3PXD2B, SIT1, TRIM38, COL4A2, AEBP1, WNK1, NRIP2, RCVRN, VPREB1, MMADHC, OTULIN, VWA8, CPN1, NADSYN1, B3GNT8, OR1I1, TNXB, S100P, NLRC5, SLC43A2, SLC43A1, MTSS1, TMEM45B, KIAA0319L, VTN, ATXN2, CFAP107, MYO1G, NRP1, RSAD2, NSD2, TP53RK, PIP4P2, MAML1, NPHP4, SBNO2, SHKBP1, GRK2, TLN2, FBXL14, CACNG2, SPRYD4, ERN1, KRT16, GABRD, SPIDR, PTDSS1, SLC35E3, HLA-DOB, ATP13A5, CLEC3B, CD2, TIMP2, SLC49A3, MFSD6, DHRS4L2, EBF3, SYCP1, SORCS2, ACSF2, TRAF1, PSORS1C1, TDP2, BSN, SEC22A, MAFK, AGPAT4, D2HGDH, GANC, NQO2, PGM1, FAM53B, NFKBIA, RPA3, CD248, P4HB, ZNF233, GASK1A, VANGL1, SLC9D1, SAXO1, KIAA1614, LRATD1, UBR2, ZFPM1, CD52, TBC1D10B, SCHIP1, MARCO, SLC5A4, VAX2, AKR1D1, GALNT5, LYL1, FGD4, LGR4, UNC119B, ZBTB12, KCNE3, FKBP5, BCL2, TOX, OXNAD1, F9, CHRNA6, BMPR1A, LPAR2, SH2D7, MINDY4, FOXN3, NDST1, MAML3, RORA, ADAMTS16, BHLHE40, ELOF1, UXS1, EPHA8, MAP3K11, CD1B, EIF3A, ARHGAP22, HTRA4, IRF1, USP47, PXT1, GRN, VWA2, GIPC3, CEACAM3, EPHA2, GPSM1, TTLL8, FTSJ3, HERPUD2, HYAL2, CFAP97, TRPM2, H4C13, CCR7, LBH, PRMT7, CCDC88C, AEN, DCAF5, MYO5C, FAM169A, AHSP, LCE1B, USP12, TRPM1, CCDC150, MIDEAS, C5AR2, TTC7A, TNN, GBE1, ASXL2, COL9A3, IRF2BPL, IL18, PRSS8, SYCN, PCSK5, RUVBL1, CD1D, SLC7A5, GML, LRPAP1, PEX14, NOSIP, RPN1, FATE1, CTSG, TLCD3A, RAB11FIP3, TCN1, NDST4, RFX1, FBLN5, IL1B, TSBP1, CAPN5, LRG1, STX1B, PDXK, B2M, ALPI, NFRKB, CD28, HEXIM2, TUBGCP6, TOP1MT, NMRAL1, UBXN10, PASK, SMCO4, FBXL16, STC2, THBS2, ARHGEF10, ST3GAL2, ARL5C, MMP14, MYH10, TOGARAM2, CD5, SLC25A18, CDC42EP4, GPR39, ANKRD11, FIGN, SPSB1, SNTG1, PLAA, TRIT1, HAPLN4, KCNA6, MTF1, NINJ1, ARHGEF3, VILL, ATG16L2, RPH3AL, BRI3BP, C17orf75, NEGR1, DOT1L, GLIS1, KCNK18, CIBAR2, TAMALIN, CLNK, SARM1, GIMAP5, COL15A1, KANSL2, RAVER2, GPR65, MNAT1, IVL, WDR72, RABGEF1, PAG1, FNBP1, GPRIN3, AIM2, CBX4, BCL9, G0S2, GRHPR, DENND2D, HIP1, BCL9L, USP7, TSPY4, BCL2L2, ADIPOR2, DNMBP, SLC22A15, CTSZ, COPG1, TRIM26, FADS2, IGFL4, RPS6KA2, PTEN, C8orf34, PDZD4, DAAM2, PRAM1, NPR2, GFRA3, OR10H2, RAD54L2, PHLPP1, TMEM240, PTGFRN, IL18RAP, GLO1, SCGN, ACOXL, ETS2, MED21, PEBP4, TTYH2, CCND2, VSTM1, SUSD1, MAGEC3, CPM, TKFC, CDH5, SLC35F3, SEMA5B, MSS51, SCARB2, BFSP2, CD7, COX19, RANBP9, LZTS2, SPATA21, NCCRP1, LRP4, COX5B, SKI, PCDHB5, GRIK3, RAB40C, FAM162A, SSH3, TECPR1, POLD3, VSTM2L, CHST14, AGBL3, ARID5A, TMTC2, IGFBP4, RPS6KA1, ANKFY1, KCTD5, TMEM100, ILDR1, MAP3K13, MAP2K1, PHLDB1, DOCK2, TET3, GZMM, TNRC6A, TK2, FURIN, KCNG1, SLC20A2, TRIM31, CUL3, EYA3, KIF26B, SHISA9, CREB3L2, ECE1, KCNA3, EFCAB10, SLC16A5, COL20A1, ARMCX1, CHRNB2, SLC4A5, TENM2, CYYR1, C2CD4B, CD3E, DOK2, PLXNB2, LYG2, RILPL1, EPB41L5, MAP3K5, AMBRA1, SH2D4A, FOXP1, NAV2, ZNF431, DISP3, TREML2, CHIT1, OR6F1, SOX5, PPM1H, HOXC4, HIBADH, PLXND1, TMEM184B, SULT1C4, NR1D1, RNASE3, POR, SLC16A4, CHN2, ADHFE1, EEIG1, KRT34, ABTB3, SNRPF, CPNE2, NADK, ARHGAP15, TBCD, ABHD5, ANTKMT, OR5AU1, BRINP2, EHD1, IKZF1, MEIS1, SLC27A3, THSD4, CSF1R, PLSCR1, FAR2, ELMO1, OR9Q2, LRIG1, TEX2, S100A7A, SERPINB6, NSMCE1, PPP1R2, WDR86, PCNX2, FAM171A1, NCMAP, SERPINB9, CORIN, IL10, TSGA13, SLFN12L, ACAD8, F2RL1, IQSEC1, ARID5B, HS6ST3, SEL1L, ZFAND2B, MPO, SLC12A7, EMC3, CYTH4, EPHA4, TMEM229B, TASOR, EXOC8, APBA3, TRRAP, GNB5, MPHOSPH10, NRF1, CSNK1G2, FOXN2, SLF1, SNAP47, LCP2, SCARA5, C8orf58, AFF4, BLK, CYB561, ANO7, NXPH3, CA13, TXK, CXXC5, TLR5, NFAM1, RFTN1, SLC17A9, RIMS3, PRDX6, NCAPG2, MAS1L, GALNT17, PRKCE, STK38, PIK3AP1, EML2, GREB1, NDUFB7, MAP7, LPIN2, H6PD, TTC9, PELI1, FAM216B, EZHIP, FOXJ1, CAPN15, NECTIN4, CEACAM16, TCEA2, TNFRSF10C, TCEANC2, ERI3, CAPN8, SORL1, TNFAIP6, TRIM62, KAZALD1, TENM4, ZNF592, CHST11, AOAH, SPIRE2, NOVA2, FHL3, PIK3CD, SLC7A8, IL23A, RALGPS1, NRIP3, SDK2, CMYA5, XPNPEP2, SAMD9, PRMT8, TRIM59, GIMAP1, GGTA1, GMDS, HFE, NUGGC, RNF14, CLPB, KLRC2, MAN1C1, LHFPL1, VMP1, CSTA, STAC2, SDCCAG8, TRIM15, TRIM35, KDM4B, CHD1L, CBFA2T3, LPP, RNF149, NEIL3, GPSM3, CPOX, RAB19, SLC22A11, CCDC57, ANKS1B, ST3GAL4, NECAB1, SNED1, SCUBE1, BCAT1, NXPE2, TMEM150B, PYROXD2, PLEKHA2, MXRA8, ZNFX1, STAT5B, PRKD3, TRIM63, ZNF544, FSTL4, KDM4A, TOPAZ1, PNOC, SLC48A1, UCK2, ATG5, SLC25A15, HSPA12B, BTG1, RHOG, YIF1A, COL9A2, SCIMP, RIPK2, MYO1D, CBX5, NLK, STAB1, CCL24, ORMDL3, KY, WDR27, ADISSP, PKD1L1, PXMP2, MED12L, CPEB1, IAH1, NELFB, CHRNA5, SRRM3, FAM120B, IGF1R, CAMP, CYRIB, RCAN3, ACSM5, TRIM11, FANCA, GCSAML, TLR6, ECT2, BRSK2, SLC22A23, MVB12B, RAB11FIP4, FGF2, PCBP1, MUC2, CEBPG, TMEM52B, RCOR1, ZNF664, CAMTA1, GNA13, RPA2, CPNE5, SND1, ZNF689, IL12RB2, PRTFDC1, CSMD2, IFI16, CLDN1, KCTD12, GIPR, PDCD1, COMP, RIN1, SLC35E2B, COA1, THBS1, OSBPL10, GNG2, TTLL5, IRS2, TBC1D9, HHIP, ZNF710, HCAR1, CHMP4B, HACE1, ARHGAP10, N4BP1, IL2RG, VPS37B, GNAI3, DUSP22, CLINT1, CNTNAP2, PLA2G2F, CUX2, XXYLT1, MRM3, OLFM2, ZCCHC24, GSTP1, PALD1, CDKN2AIP, LNX1, TBX15, QSOX2, CBS, TSPAN16, PRR7, FER1L5, LONRF2, KCNK12, DPEP2, ELANE, SEMA6B, ZNF425, ZBTB7A, FGF18, AMOT, AHCYL1, DNAJB6, BRD1, ROBO4, UTP23, FAM222A, DAPP1, PANK4, PCNX3, SLAMF1, AFG2A, MEFV, HECA, CEP350, VTI1A, GNG7, ATF7IP, GABRG3, NHERF1, CRACR2B, BGLAP, ZNF800, KLHL8, ARMC12, CNTRL, UGGT2, CHIC2, GNA12, NANOG, ID3, LYST, ARAP2, FLOT1, WDR37, PHETA2, EFHB, PLEK, USP30, MAPRE3, CCDC174, MFSD2B, BATF, STIM1, DPPA4, ERGIC1, CPEB3, MFHAS1, PHKG1, GPR25, ZFP36L1, TAF1B, SS18L2, CNTNAP1, LTBR, KLF11, SH3TC1, ZCCHC14, SARAF, NUCLEOLIN, SFSWAP, PDZK1IP1, SLC15A4, ITGB5, BRPF3, PRTN3, NTAN1, KLF5, HSD17B8, ZSCAN9, FAM114A1, GCA, E2F1, CA5A, E2F3, SH2D3A, SLC6A18, VAMP2, PET117, SLC51A, CAPZB, TAP1, SHANK3, RHOBTB3, NINJ2, SLX4, VAC14, CLSTN2, PLEKHG7, S1PR1, SH3BP5, DHODH, TCP10L, CALR, TECR, ANKRD29, CRISPLD2, ARHGAP31, DOK1, OR51L1, HDAC4, POU6F1, CDH4, WDR49, ANKRD22, QRFP, SH3BP1, PCNT, HOXB3, KLHL30, MITF, PITPNM2, SDC2, SLC16A1, FNDC3B, BTBD16, UGCG, VWC2, TSPY2, GALNT12, AFF3, RNF220, IL27RA, EGR3, LAMA5, ZNRF1, TUBB, LMO2, OPCML, RTP5, ADGRB2, CSRNP1, WDR20, MRPS23, OR2H1, SPEM2, VWA3B, MED29, SLC16A8, GALNT9, CPTP, ARMH3, ZNF516, C1orf159, GPIHBP1, GALNT6, STK17B, ODAD4, METRNL, DNASE2, CHD6, PRKCH, TK1, RNF130, UACA, PDE4D, DHX15, CGAS, OR10T2, SLPI, HEYL, LGALS3, TSNARE1, WIPF1, TBC1D16, PTPRCAP, ARMC2, CDK2AP1, CCDC88B, RIF1, SLC47A1, ZBTB32, SNTG2, PLAAT2, DUSP14, CD22, MMEL1, CYFIP1, HLA-E, ARHGAP42, DTX1, RETREG2, HCAR2, RHOH, CMC1, LRRN4, PIK3R5, RALB, GJB2, HK3, SYDE1, RRM2B, SLCO4A1, CBL, IGF2BP3, GPSM2, LFNG, SIK3, RPS6, TNFRSF1A, PCDHB7, MYO10, ASB1, COL5A1

Column: ACEL-22-e13810-s023.xlsx-Sheet1-Supplementary_Table_3_Commonly_deregulated_genes_in_all_3_Hainan_and_Leiden_studies; ACEL-22-e13810-s023.xlsx-Sheet1-Unnamed_4; ACEL-22-e13810-s023.xlsx-Sheet1-Unnamed_12
Caption: TNF receptor superfamily member 10a (TNFRSF10A; aka death receptor 4, DR4) (Micheau, 2018) (Table **S3**)  Table S3  Click here for additional data file
Genes (116): ALS2CL, BMP1, AKAP1, FBN2, CASP6, APBB1, TNFRSF10A, ANKS6, HABP4, CDC14A, ABCG1, ACVR2B, SPTLC2, GCSAM, TMEM243, INTS10, TMEM25, CFAP44, NFIA, CFAP36, NR3C2, S1PR3, USP53, ZNF875, ARHGAP5, UXS1, MID2, ZNF506, ZC3H8, MLLT3, KCNMB1, MACROH2A1, MPI, TPPP3, GGT7, SNX22, RIC3, SRGAP2, INSR, CHD3, NAGK, BEX4, PIAS2, ZBTB24, BCL7A, RAB30, SAV1, CATSPER1, LMF1, TRPS1, ZNF793, SGMS2, FCRL2, NLE1, CTNNBIP1, CAPG, ANKRD26, MRTFB, DUSP16, MSR1, KLF8, RALGPS2, SNX9, KIAA0930, ABI2, AMIGO1, MAP9, PAIP2B, SNX33, SCARB2, ATOX1, FLT3, ECHDC3, SMYD5, DIAPH2, RAB34, TIMM10, MERTK, HIP1R, URB1, ZFP62, STAP1, RABL3, ARHGAP31, UTP25, CD33, UTP20, LYRM7, ALDH3B1, SNPH, GOLGA8A, THEM4, STS, MALT1, DOCK9, ZNF248, ITPRIPL2, ANO9, POLD2, SUN1, ZNF512B, ANK3, TMEM144, ALDH5A1, PHC1, SINHCAF, CTLA4, TUBE1, CNST, TMEM63A, BDH1, FES, HS1BP3, BIRC3, DHRS3, ZNF134

Column: ACEL-22-e13810-s023.xlsx-Sheet1-Unnamed_20
Caption: TNF receptor superfamily member 10a (TNFRSF10A; aka death receptor 4, DR4) (Micheau, 2018) (Table **S3**)  Table S3  Click here for additional data file
Genes (117): RAB34, LYRM7, HS1BP3, APBB1, ZNF134, CASP6, INSR, ECHDC3, MAP9, FES, ZFP62, KLF8, TPPP3, LMF1, MACROH2A1, MALT1, DHRS3, CFAP36, HABP4, KIAA0930, TMEM144, CHD3, ANKS6, MLLT3, MSR1, SPTLC2, SNX9, ANO9, CDC14A, NLE1, ALDH5A1, SNX33, CAPG, GOLGA8A, UTP25, TNFRSF10A, STS, CFAP44, PHC1, CTLA4, UXS1, KCNMB1, ZC3H8, SRGAP2, SCARB2, ANKRD26, ITPRIPL2, ACVR2B, ZNF248, LIAS, BCL7A, ANK3, SNPH, TRPS1, ATOX1, SINHCAF, TMEM63A, SAV1, RAB30, CATSPER1, URB1, HIP1R, AMIGO1, USP53, DOCK9, BEX4, SMYD5, ZNF506, BMP1, ZBTB24, TUBE1, RALGPS2, MID2, SUN1, FBN2, ZNF512B, BDH1, UTP20, MPI, GGT7, TIMM10, ABCG1, NAGK, RIC3, ZNF793, FCRL2, ALDH3B1, BIRC3, SNX22, ARHGAP5, GCSAM, DUSP16, MERTK, NR3C2, NFIA, CD33, TMEM243, SGMS2, DIAPH2, PAIP2B, INTS10, S1PR3, FLT3, ARHGAP31, MRTFB, ABI2, CNST, STAP1, TMEM25, POLD2, ZNF875, ALS2CL, CTNNBIP1, AKAP1, THEM4, PIAS2, RABL3

Column: ACEL-22-e13810-s023.xlsx-Sheet1-Unnamed_28
Caption: TNF receptor superfamily member 10a (TNFRSF10A; aka death receptor 4, DR4) (Micheau, 2018) (Table **S3**)  Table S3  Click here for additional data file
Genes (112): ZNF134, ZNF875, SAV1, ANO9, HABP4, INSR, NLE1, GCSAM, ZNF793, MALT1, SPTLC2, TMEM144, TMEM63A, CASP6, MID2, FCRL2, CNST, ALDH5A1, APBB1, THEM4, UXS1, BMP1, ARHGAP5, ZBTB24, DOCK9, LYRM7, CAPG, ZNF506, BCL7A, DIAPH2, FLT3, S1PR3, SINHCAF, SGMS2, ANK3, DHRS3, ACVR2B, ZNF512B, CATSPER1, GGT7, TMEM243, DUSP16, MRTFB, ANKRD26, CD33, SNX9, CDC14A, MACROH2A1, TNFRSF10A, POLD2, MPI, ATOX1, USP53, RAB34, CFAP36, MSR1, ZFP62, GOLGA8A, RALGPS2, RAB30, TMEM25, PHC1, NFIA, CFAP44, STAP1, NAGK, HIP1R, SNPH, TRPS1, KLF8, AKAP1, UTP25, NR3C2, SMYD5, KIAA0930, ARHGAP31, INTS10, CHD3, ABCG1, ITPRIPL2, RIC3, ZNF248, URB1, ZC3H8, TUBE1, LMF1, ECHDC3, BEX4, ALDH3B1, MLLT3, RABL3, ABI2, ANKS6, TIMM10, AMIGO1, FBN2, BDH1, ALS2CL, CTLA4, HS1BP3, SUN1, PAIP2B, KCNMB1, UTP20, MERTK, BIRC3, SNX33, CTNNBIP1, SRGAP2, SNX22, FES, STS

Column: ACEL-22-e13810-s004.xlsx-ShareDEGs-Table_S2_Commonly_dysregulated_DEGs_cDEGs_identified_in_the_entire_Hainan_cohort
Caption: dysregulated DEGs (i.e., cDEGs), including 317 up‐ and 449 downregulated genes, were identified (Table **S2**)  Table S2  Click here for additional data file
Genes (764): JAKMIP1, MVB12B, SPTBN1, RAB34, GZMB, NOSIP, TMEM220, MAP9, PRSS23, FLT3, MATCAP1, LRP1, ZNF550, ADA2, ANKS6, TTC16, RASGRP2, KLRF1, RGCC, SCML1, TESPA1, WIPI1, BLNK, ZNF329, TMEM38B, ZNF256, BANK1, HEATR9, ASGR2, MAN1C1, CTSB, RNF19A, ARHGAP5, RENBP, FSTL3, TRPS1, CPNE8, GEMIN4, GARRE1, TCTN1, HIP1R, FBXO6, TPT1, BTLA, TUT4, TMEM170B, NT5E, RPL3, CNST, ITGA6, ITGAL, MTA3, EPM2A, ATF7IP2, KIR3DL2, PAIP2B, GZMH, CAMK4, CD163, ARHGAP31, IQCB1, RPS23, TAF4B, OCIAD2, IMMP2L, HAVCR2, NIBAN3, IFT38, STRBP, DPH2, ELOVL6, PLEKHB1, LINS1, SPIN3, CCDC66, STS, TP53I3, RORC, DZIP3, INPPL1, PRAG1, ZNF606, IL15RA, NOC3L, INTS10, EEF1G, ZNF385A, RASGEF1A, ABLIM1, WDR19, EIF2D, WDR89, STAB1, DUSP3, TPM2, GAB3, KIF13B, SATB1, WDR82, NPM1, ZNF101, SEMA6C, IL11RA, G6PD, PTPN22, OXNAD1, KATNAL1, CD63, MOCS2, CYFIP1, TRPM2, ACP2, SPTLC2, MSC, SLC7A6, ATP6V0E2, FCRL1, ZNF354B, SLC25A24, C1QTNF6, RPA1, IFI30, RAB30, OBSCN, KIFC3, KIAA0930, TPPP3, MID2, ZNF248, ABR, DNMT3A, KCTD12, ZNF304, FBN2, LRRC8C, GIMAP7, ZNF862, C12orf75, GLIPR2, PDK1, SLFN11, RGL1, ATP8B3, CHST12, LEF1, MCF2L, CCL5, HABP4, NIPAL3, FARSB, PEA15, TXLNG, DIMT1, TRAT1, LZTFL1, SLC39A11, RBFA, DMAC1, IL12RB1, ZNF395, TMEM243, TNS3, BCL11A, RPL32, ZNF439, MIX23, NOL11, LMF1, ADPRM, FCRLA, EPPK1, S1PR5, ZNF548, LARS1, HIVEP2, SH3YL1, WDR41, KCNAB2, JAZF1, SNPH, HAPLN3, KLHL3, IL7R, BDH1, SFXN2, ELP2, JAKMIP2, CENPV, AFF3, FANCD2, LILRB4, TMEM63A, ACTN4, SLC49A3, HIRA, TSHZ2, RIMKLB, CAPN2, TMEM41B, EPB41L3, LEPROTL1, ITGAD, ANXA1, LAG3, LY9, GPRASP1, ADAM9, DENND11, CARMIL2, PDGFD, ARSD, BEX4, SFMBT1, MTHFD2, PASK, SLC4A4, SAMD3, TMEM144, ZBP1, ZNF134, ATG7, ZDHHC23, EEIG2, TIAM1, SLC27A3, LTBP3, SFI1, FCN1, RAP2A, TUBE1, SPIB, ZBED5, ZNF708, STAC3, ZEB2, SUSD1, PJA1, GALNT3, GK5, ID2, ATP6V0C, ZNF44, RPS8, SEPTIN6, ZNF419, EIF3E, TPP1, FCRL6, FRMD4B, CHP1, CD160, MRTFB, IL6ST, MMP14, SHISAL2A, NSUN6, SAPCD2, ZNF875, RNF157, NKIRAS2, CCDC88A, NSF, ZNF202, ZNF671, SRGAP2, MYO6, IZUMO4, MS4A1, SIRPG, RNF166, ZNF577, STMN3, DPP4, PHC1, RAPGEF6, SUPT3H, ARHGAP32, TPMT, URB1, UCK2, ALDH3B1, DIAPH1, ANKRD26, GP5, ZFP62, AGMAT, TTC39C, EPHX2, MAGOHB, BEX2, MERTK, CD22, EOMES, MAP3K6, AGPAT5, DENND1A, RASSF1, ADRB2, CEP41, CDCA7L, QRSL1, AGAP3, TOP1MT, TGFBR3, POLR1E, EEF1B2, NPM3, ECHDC3, PLPP5, TNFAIP8, LYRM7, FLT3LG, CD33, TCEA3, GRPEL2, ZNF680, LYRM4, TTC3, HGSNAT, ABI2, SLC22A23, SGSM3, OGDH, LPCAT1, ZFYVE28, STAP1, ABCD1, EBP, STMN1, SRSF10, APBB1, MAP2K1, SINHCAF, TESC, MPI, PDGFRB, KIF5C, TRABD2A, SLC29A2, ADAP2, WSB2, MSR1, SMTNL1, C1orf162, BMP1, SNX33, SLC43A3, RBCK1, PATL2, ZNF347, AEBP1, PDE7A, MAST4, RASGRF2, LARGE2, HS1BP3, DNAJC1, TC2N, CYB5A, GLB1, TEAD2, DHRS3, FOXP1, NAGA, NHERF1, FLVCR2, RPL22, KRT73, CTSC, CTSW, HOOK1, MARCHF3, SYT11, GOLIM4, GNGT2, SMYD5, CHD3, SORBS3, CDC14A, NAA16, RPL10A, USP53, ITPRIPL2, GASK1B, EPHA1, BIRC3, DUSP16, AP4S1, GALNT10, CTSD, GOLGA7B, ACVR2B, FCRL2, CTLA4, SLC9A7, KICS2, MKS1, FCER2, LTB4R, HEMK2, BCAS4, C11orf21, AGPAT2, FCMR, PIK3IP1, GCSAM, ATP1A3, VIPR1, P2RX7, DPH5, RAB37, OVGP1, RALGPS2, DPYSL2, POLD2, UTP25, NAP1L1, PIAS2, GLB1L2, NIBAN2, ARL14EP, PDE6B, FGFBP2, CCR6, CRTAP, VCAN, KAT2A, RETREG1, FLNA, POU6F1, GGT7, CHML, UBIAD1, UBASH3A, ABTB3, ZNF30, GAL3ST4, RCAN3, BNIP3, TYMP, CDR2, RAB3GAP1, ZNF154, TJP3, ZNF793, ZC3H8, CASP6, DDX31, CRIM1, PAQR8, PMPCB, WDR77, CENPK, ITGB2, PIK3C2B, UXS1, MACROH2A1, HEXB, ZNF518B, GOLGA8A, THBS4, TCN2, UTP20, HSF2, RAP2B, FES, SEMA3C, LRRC8B, PAX5, PATJ, TRAF5, EPHB6, NKG7, GNG7, CD86, CD244, NDFIP1, CCND3, PRKCA, TCF7, PLCL1, VSIG1, KLF4, CCDC191, TNK1, TTC9, IL23A, PCMTD2, OSBPL5, TOGARAM2, ZNHIT6, SYTL3, BCL7A, PTGER2, PLXNA1, ADGRG1, CATSPER1, NR3C2, PIP4K2A, C5orf63, NR1D1, RGS9, BICDL1, ZNF551, ZSCAN18, CDKN1A, GNG2, TMEM267, SLC1A5, TSPAN18, SH2D3A, SGMS2, SNX22, TRIB2, HNMT, PLXND1, TFAP4, KLF8, KLRC3, MALT1, MANEAL, RPP38, AOAH, ACER3, ABCG1, SHTN1, SRSF6, LDLRAP1, CYLD, ZC4H2, SRBD1, GALT, GFI1, PSIP1, ENC1, CHMP7, ST13, EML4, RPS6, CACNA1I, KLRD1, ITPKB, TRAP1, EPHA4, ADPRH, BBS2, LLGL2, EPS15, LBH, AKAP1, AMIGO1, RUNX3, SH2D2A, ICOS, PLCG1, PTPRA, HPCAL4, MRPS25, ADD2, ING5, PPP2R2B, LGR6, MYO1G, AGTRAP, PRF1, DCHS1, ABCA2, CYBB, FAM117B, NFIA, SYNJ2, LGALS1, CFAP44, TSPAN13, FOXO1, IGFBP7, ATP1B3, DYRK2, PAN2, CST7, ZNF506, TNFRSF10A, SLFN13, PID1, APOBEC3C, TMEM25, SLC26A6, CELSR1, PDE4A, RAB11FIP5, MARVELD1, CD79B, GALNT6, CMTM3, ZHX3, TTC38, ANXA5, BCL11B, CFAP36, DPY19L1, MAP3K9, GZMA, ADSL, RRP15, CAPG, SPIN4, TOX, EML2, NAGK, LMO7, ANO9, S1PR3, SUN1, TIMM10, ACSL6, TRAF3IP2, PLAAT3, RPL4, ANXA2, ASL, PLAG1, TMEM42, GPA33, IL15, CDKN2B, PPP1R3F, KCNMB1, EEIG1, ZNF546, SOX13, NMT2, ZNF480, MAL, FRMPD3, UBE2L6, FZD1, IGFBP3, ZNF544, NELL2, CXCR5, CD28, NUCB2, PLBD2, ZNF33B, F8, TTC27, ADCY9, ZNF512B, INSR, BMS1, TBC1D4, SLC25A43, ATOX1, KYNU, GSR, TMEM204, SLFN12, PAICS, ZNF529, F2R, GBP3, HDGFL3, SNX9, HK3, DIAPH2, EFHD2, NUP88, ABI3, TNFRSF25, THEM4, CUEDC1, COL6A2, AKIRIN2, RPL5, LZTS2, ZBTB24, SCARB2, SSTR3, KEAP1, MYD88, ITPRIPL1, CHN2, NCR1, CAST, WDR6, SERPINB8, SAV1, ALS2CL, RASSF4, RHBDD1, LILRB1, MYC, EMILIN2, ZNF10, IMPDH2, HOPX, MORC4, ETS1, SERINC5, PPP1R3E, SMARCD3, AXIN2, RHPN1, CTNNBIP1, CDK20, RIC3, MFGE8, IFT80, REXO2, SLC35F6, CD300E, CD40LG, DNAJA3, RSL1D1, PBXIP1, CCR7, LGALS3, EIF3L, ZNF502, PLEKHG4, BACH2, LIMK1, CCDC170, MTERF4, PCED1B, RABL3, RPS3A, SUSD3, RPS4X, CD27, DGKA, ARHGAP10, DOCK9, ARMCX4, ADAP1, PLCB1, ARHGAP11A, HSD3B7, ATP6AP1, MLLT3, SNAI3, PRDM1, GCH1, SURF4, LDHB, GTF3C1, MGAT5, GRAP, NLE1, SLAMF7, ALDH5A1, SPIRE1, NTRK1, SESN3, ZMAT1, KIF21A, PKIG, LOXL3, IPO5, AQP3, PKIA, BOD1, PTGDS, ANK3
